Source: Rummagene, which extracts columns of genes from supplementary tables. Genes are given as human symbols even where the study used another organism, and not in the table's order.

Genes (12): CD163 GAPDH HES1 IL10 IL18 IL6 JAG1 MYC NLRP3 RBPJ TNFSF12 WNT3A
Column: biomolecules-15-00722.nxml-Table_1-Gene

Paper: PMC12108983
